Paper: PMC13020674
Gene lists read by software from the paper's tables and supplementary files (Rummagene). Names were converted to human gene symbols, whatever the organism studied; row order is not kept.

Column: v1.xml-Table_2-Pathogenic_Germline_Variants_PGVs
Genes (10): APC, ATM, BRCA2, BRIP1, CHEK2, FANCC, HOXB13, MSH2, MUTYH, RAD51D
